Source: Rummagene, which extracts columns of genes from supplementary tables. Genes are given as human symbols even where the study used another organism, and not in the table's order.

Genes (26): ANO5, APOC3, APOE, ARPP21, CETP, CFTR, DMD, DMP1, FOXN1, GCK, GJA8, HEXA, HOXC13, LDLR, LMNA, MSTN, OTC, PHEX, SACK1H, SOD1, SRY, TYR, USH2A, WAS, WRN, YIPF5
Column: zr-45-2-253.nxml-Table_3-Targeted_gene

Paper: PMC11017087
